Paper: PMC12756157
Source: Rummagene, which extracts columns of genes from supplementary tables. Genes are given as human symbols even where the study used another organism, and not in the table's order.

Column: fimmu-16-1692346.nxml-Table_2-Molecules
Genes (5): CCL20 CCL2 IL10 IL6 CXCL12
